Paper: PMC12772502 (part 3 of 3)
Gene lists read by software from the paper's tables and supplementary files (Rummagene). Names were converted to human gene symbols, whatever the organism studied; row order is not kept.

Column: jcb_202507084_tables1.xlsx-Fig_S1C_Rab1A_QL_vs_control-Gene_Name
Genes (1782): AAAS, AAK1, AAMDC, AARS1, AASDHPPT, AATF, ABCD1, ABCD3, ABCE1, ABCF1, ABCF2, ABCF3, ABHD12, ABLIM1, ABR, ABT1, ACACA, ACACB, ACAP2, ACBD3, ACBD5, ACSL1, ACSL3, ACSL4, ACTB, ACTN4, ACTR2, ADAMTS1, ADD1, ADD2, ADD3, AFDN, AFG3L2, AGAP1, AGAP3, AGFG1, AGK, AGPAT2, AGTPBP1, AHCY, AHCYL2, AHI1, AHNAK, AHNAK2, AHSA1, AIF1L, AIFM1, AKAP1, AKAP10, AKAP12, AKAP17A, AKAP9, ALDH18A1, ALDH1L1, ALDH3A2, ALG13, ANK3, ANKHD1, ANKLE2, ANKMY2, ANKRD11, ANKRD17, ANKRD26, ANKS1A, ANO10, ANXA1, ANXA2, AP2B1, AP2S1, AP3B1, AP3D1, AP3S1, APBB1, APBB2, APC, APOL2, APOO, APOOL, ARAF, ARCN1, ARF3, ARF5, ARF6, ARFGAP1, ARFGAP2, ARFGAP3, ARFGEF2, ARFIP1, ARGLU1, ARHGAP1, ARHGAP10, ARHGAP21, ARHGAP29, ARHGAP35, ARHGAP39, ARHGDIA, ARHGEF40, ARHGEF7, ARID3B, ARL1, ARL10, ARL13B, ARL2, ARL3, ARL6IP4, ARL6IP5, ARMC10, ARMCX1, ARMCX2, ARMCX3, ARPIN, ARRB2, ASCC3, ASF1A, ASNS, ASPM, ATAD3A, ATAD3B, ATG2B, ATG3, ATP13A3, ATP1A1, ATP2A2, ATP2B4, ATP5F1A, ATP5F1B, ATP5F1C, ATP6AP2, ATP6V1A, ATP6V1H, ATPAF1, ATRX, ATXN10, ATXN2L, AUP1, AURKA, AURKAIP1, AVL9, B3GALT6, BAG2, BAG3, BAG5, BAG6, BAIAP2, BAIAP2L1, BASP1, BAX, BBX, BCAP31, BCL2L11, BCL2L13, BCR, BECN1, BICD1, BICD2, BLTP3A, BLTP3B, BMP2K, BMS1, BNIP3, BNIP3L, BOP1, BPNT1, BPTF, BRAP, BRD9, BRIP1, BSDC1, BSG, BTAF1, BTF3, BUB1B, BUB3, C11orf98, C17orf75, C19orf53, C1orf198, C1orf35, C2CD2, C2CD2L, C2CD4C, C2CD5, C9orf72, CAAP1, CABIN1, CACTIN, CACYBP, CALCOCO1, CALD1, CALR, CALU, CAMSAP1, CANX, CAPRIN1, CAPZB, CARMIL1, CASP8, CAST, CBL, CBX3, CC2D1A, CCDC124, CCDC25, CCDC43, CCDC47, CCDC50, CCDC59, CCDC85C, CCDC88A, CCNT1, CCT2, CCT3, CCT4, CCT5, CCT6A, CCT7, CCT8, CD2AP, CD44, CD99, CDC25C, CDC42, CDC6, CDCA3, CDK1, CDK11B, CDK5, CDK5RAP3, CDKAL1, CDV3, CEND1, CEP170, CEP250, CEP55, CEP78, CEP85, CEP89, CERS2, CFL1, CGGBP1, CHD1, CHD4, CHD6, CHM, CHML, CHMP2B, CHMP4B, CHMP7, CHORDC1, CIAPIN1, CIP2A, CISD1, CISD2, CKAP2, CKAP4, CKAP5, CKB, CLASP1, CLASP2, CLCC1, CLEC16A, CLIC1, CLINT1, CLMN, CLPB, CLPTM1L, CLSPN, CLTC, CNBP, CNDP2, CNKSR2, CNN2, CNN3, CNOT1, CNOT11, CNOT12, CNP, COG1, COG2, COG3, COG4, COPA, COPB1, COPB2, COPG1, COPG2, COPZ1, CORO1B, CORO1C, CORO7, CPD, CPLANE1, CPNE3, CPSF3, CPSF6, CPSF7, CPT1A, CRIPT, CRK, CRKL, CRYBG3, CSDE1, CSE1L, CSNK1E, CSNK1G1, CSNK2A2, CSRP1, CSRP2, CSTA, CSTPP1, CT45A6, CTNNA1, CTNND1, CTPS1, CTR9, CTTN, CUL3, CUL4B, CUX1, CWC25, CWF19L2, CYB5B, CYB5R1, CYB5R3, CYFIP1, CYLD, DAB2IP, DAXX, DBN1, DBNL, DCD, DCTN1, DCTN4, DDRGK1, DDX10, DDX17, DDX18, DDX24, DDX27, DDX3X, DDX41, DDX42, DDX46, DDX47, DDX49, DDX5, DDX52, DDX54, DDX56, DDX6, DDX60, DEK, DENND4A, DENND4C, DEPDC1B, DGKE, DHCR7, DHRS7, DHRS7B, DHX15, DHX16, DHX29, DHX34, DHX38, DHX40, DIAPH1, DIAPH3, DIP2B, DIS3, DLG1, DNAJA1, DNAJA2, DNAJB1, DNAJB12, DNAJB6, DNAJC1, DNAJC12, DNAJC14, DNAJC16, DNAJC21, DNAJC25, DNAJC7, DNAJC9, DNM1L, DOCK7, DPYSL2, DPYSL3, DPYSL4, DRG1, DRG2, DSG1, DSG2, DSP, DST, DSTN, DVL1, DVL2, DVL3, DYNC1I2, DYNC2I1, DYNC2I2, EBNA1BP2, ECPAS, EDC3, EDF1, EEF1A1, EEF1B2, EEF1D, EEF1G, EEF2, EEFSEC, EFHD2, EFNB1, EFTUD2, EGFR, EGLN1, EHBP1, EHD1, EHD4, EIF1AX, EIF2A, EIF2AK3, EIF2S1, EIF2S2, EIF2S3, EIF3A, EIF3B, EIF3CL, EIF3D, EIF3G, EIF3I, EIF4A1, EIF4B, EIF4ENIF1, EIF4G1, EIF4G2, EIF4G3, EIF4H, EIF5, EIF5A, EIF5B, ELOA, ELOB, ELP1, ELP4, EMC8, EMD, EML4, ENO1, ENSA, EPB41, EPB41L2, EPB41L3, EPB41L4B, EPB41L5, EPHA2, EPN1, EPN2, EPPK1, EPS15, EPS15L1, EPS8L2, ERAL1, ERBIN, ERC1, ERC2, ERCC4, ERCC6, ERCC6L, ERICH5, ESCO2, ESF1, ESYT1, ESYT2, ETF1, ETFA, ETFB, EVI5, EWSR1, EXD2, EXOC1, EXOC3, EXOC4, EXOC5, EXOSC10, EXOSC9, EZR, FAF2, FAM111A, FAM111B, FAM114A2, FAM13B, FAM161A, FAM177A1, FAM91A1, FANCI, FAR1, FAR2, FARP1, FARSA, FASN, FBL, FBXO4, FBXO9, FEM1B, FEN1, FERMT2, FHIP2A, FHL1, FHOD1, FIS1, FKBP3, FKBP4, FKBP8, FLG2, FLII, FLNA, FLNB, FLNC, FLYWCH2, FMNL2, FMNL3, FNBP4, FNDC3A, FRG1, FRMD6, FSAF1, FTSJ3, FUNDC2, FUS, G3BP1, GABPA, GADD45GIP1, GANAB, GAPDH, GAPVD1, GARRE1, GART, GATAD2A, GBF1, GCC1, GCC2, GCFC2, GCN1, GDAP1, GDI2, GEMIN5, GGA3, GGCT, GIGYF2, GIPC1, GMPS, GNAS, GNB1, GNL2, GNL3, GNL3L, GOLGA2, GOLGA3, GOLGA4, GOLGA5, GOLGB1, GOLPH3, GORASP2, GOSR1, GPAM, GPAT3, GPAT4, GPATCH2L, GPATCH4, GPATCH8, GPHRB, GPN1, GPRASP2, GPSM1, GPX4, GPX8, GRIPAP1, GRK2, GRK6, GSDME, GSPT1, GSTO1, GTF2H1, GTF2H2, GTF3C1, GTF3C5, GTPBP4, GTPBP6, GUF1, GULP1, H1-0, H1-10, H1-2, H1-3, H1-4, H1-6, H2BC11, H2BC12, HACD3, HADHA, HADHB, HAUS2, HAUS3, HAUS4, HAUS5, HAUS6, HAUS8, HBS1L, HCFC1, HDAC2, HDDC2, HDLBP, HEBP1, HELLS, HELZ, HGS, HIRA, HK1, HK2, HLA-A, HLCS, HLTF, HM13, HMGN1, HMGN2, HMMR, HMOX2, HNRNPA1, HNRNPA2B1, HNRNPA3, HNRNPC, HNRNPD, HNRNPF, HNRNPH1, HNRNPK, HNRNPM, HNRNPU, HPRT1, HRNR, HSD17B12, HSD17B4, HSDL1, HSP90AA1, HSP90AB1, HSP90B1, HSPA1B, HSPA4, HSPA4L, HSPA5, HSPA8, HSPA9, HSPB1, HSPBP1, HSPD1, HSPE1, HSPH1, HTT, IARS2, IBTK, IDH1, IDH3B, IFIT5, IFT74, IGBP1, IGF2BP2, IGF2R, IK, ILF3, IMMT, IMPDH2, INPP5B, INPP5F, INPP5K, INPPL1, IPO5, IPO7, IQCB1, IRAK1, IRS2, IST1, ISYNA1, ITGB1, ITPR2, ITSN2, JAK1, JMJD1C, JPH1, JPT1, JPT2, JUP, KARS1, KDM3B, KEAP1, KHDRBS1, KHSRP, KIAA1191, KIDINS220, KIF13B, KIF16B, KIF18A, KIF1C, KIF2A, KIF3A, KIF4A, KIF5B, KIF7, KLC1, KLC2, KNOP1, KNTC1, KPNA2, KPNA3, KPNB1, KRIT1, KRT13, KRT14, KRT16, KRT17, KRT18, KRT19, KRT4, KRT5, KRT77, KRT78, KRT8, KRT80, KTN1, LANCL2, LARP1, LARP4, LARS1, LAS1L, LASP1, LATS1, LBR, LCN1, LDHA, LDHB, LEMD3, LETM1, LIMCH1, LIMD1, LIMS1, LIN54, LLGL1, LMAN1, LMNA, LMNB1, LNPEP, LNPK, LONP2, LPCAT1, LRBA, LRPAP1, LRPPRC, LRRC40, LRRC47, LRRC57, LRRC59, LRRFIP1, LSG1, LSR, LTV1, LUC7L2, LUC7L3, LUZP1, LYAR, LYPLA2, LZIC, LZTFL1, MACF1, MACO1, MAD2L1, MAGED1, MAGED2, MAOA, MAOB, MAP1B, MAP3K11, MAP3K21, MAP4, MAP4K3, MAP4K4, MAP7D3, MAPRE1, MARCHF5, MARCKS, MARCKSL1, MARK2, MAST2, MAT2A, MAVS, MAZ, MB21D2, MBOAT7, MCAM, MCCC1, MCCC2, MCL1, MCM3, MCM4, MCM5, MCTP2, MDH2, MDN1, MEAK7, MED1, MED19, MED23, MED26, MED4, MFF, MFN1, MFN2, MICAL3, MICALL1, MICU1, MICU2, MIEF1, MIEF2, MIGA1, MLX, MOB1B, MOB3A, MOGS, MON2, MPG, MPP1, MPRIP, MPZL1, MRE11, MRPL12, MRPL20, MRPL34, MRPS12, MRTFA, MRTFB, MSH6, MSN, MSTO1, MTARC1, MTARC2, MTCL2, MTDH, MTFR1, MTFR1L, MTFR2, MTHFD2, MTMR1, MTMR6, MTNAP1, MTPAP, MTR, MTX2, MTX3, MUL1, MXRA7, MYBBP1A, MYH10, MYH9, MYL12B, MYL6, MYO10, MYO1E, MYO5A, MYO6, MYO9A, MYO9B, N4BP1, N4BP2, NAA50, NACA, NACC1, NAP1L1, NAP1L4, NASP, NAT10, NBN, NBR1, NCAPD2, NCAPG, NCAPH, NCK1, NCK2, NCOA7, NCOR1, NDC1, NDE1, NDRG1, NDUFA8, NDUFAF2, NECTIN2, NEK1, NEK4, NELFA, NELFCD, NELFE, NF1, NF2, NFKBIE, NFXL1, NHERF2, NHP2, NIBAN2, NIFK, NKAP, NKAPD1, NKIRAS2, NKTR, NME1, NME2, NMT1, NOA1, NOB1, NOC3L, NOL10, NOL7, NOLC1, NOM1, NONO, NOP16, NOP53, NOP56, NOP58, NOP9, NOPCHAP1, NOTCH2, NPEPPS, NPHP4, NPLOC4, NPM1, NR3C1, NRBF2, NRDE2, NSA2, NSDHL, NSFL1C, NSRP1, NSUN2, NT5C3A, NTPCR, NUAK1, NUCB2, NUCKS1, NUCLEOLIN, NUDC, NUDT5, NUFIP1, NUFIP2, NUMA1, NUMB, NUMBL, NUP107, NUP133, NUP153, NUP155, NUP214, NUP88, NUP98, NUSAP1, OCIAD1, OCIAD2, OCLN, OCRL, ODF2, OGT, OPTN, ORC5, OSBPL11, OSBPL3, OSBPL6, OSBPL7, OSBPL8, OSBPL9, OXA1L, OXR1, P4HB, PA2G4, PABPC1, PABPC4, PACSIN3, PAICS, PAIP1, PAK2, PAK4, PALD1, PALLD, PAM16, PAPOLA, PARD3, PARD3B, PARP1, PBXIP1, PC, PCBP1, PCBP2, PCCA, PCCB, PCDH7, PCDH9, PCM1, PCMT1, PCNA, PCNP, PCYT1B, PDAP1, PDCD4, PDCD5, PDCD6IP, PDCL, PDCL3, PDIA3, PDIA4, PDIA6, PDK3, PDLIM1, PDLIM3, PDLIM4, PDLIM5, PDLIM7, PDS5A, PDXDC1, PDZD8, PEA15, PEBP1, PELO, PES1, PEX1, PEX11B, PEX13, PEX14, PEX16, PEX19, PEX3, PEX5, PFKM, PFKP, PFN1, PGAM1, PGAM5, PGBD3, PGK1, PGRMC2, PGS1, PHACTR4, PHB1, PHB2, PHF2, PHF6, PHF8, PHGDH, PHLDB1, PHLDB2, PHLDB3, PHTF1, PI4KA, PICALM, PIH1D1, PIK3C2A, PIK3C3, PIK3R4, PIP4K2B, PIP4K2C, PIP5K1A, PKM, PKMYT1, PKN2, PLCB1, PLCD3, PLEC, PLEKHA1, PLEKHA5, PLEKHF2, PLIN3, PLS3, PNO1, PNPLA6, POLA1, POLD3, POLR1E, POLR1F, POLR1G, POLR2A, POLR2B, POLR2H, POR, PPA1, PPFIA1, PPFIBP1, PPIB, PPIG, PPIP5K2, PPM1G, PPME1, PPP1CB, PPP1R12C, PPP1R2, PPP1R37, PPP2R1A, PPP2R2A, PPP2R5D, PPP6R3, PRC1, PRDM10, PRDX2, PRDX3, PRDX4, PRDX5, PRDX6, PREB, PRIM2, PRKAA1, PRKAB1, PRKAR2A, PRKCD, PRKCSH, PRKDC, PRMT1, PRMT7, PRP4K, PRPF38B, PRPF40A, PRR11, PRRC2A, PRRC2B, PRRC2C, PRSS3, PRUNE1, PRXL2A, PSMA1, PSMA5, PSMC2, PSMC3, PSMC5, PSMD1, PSMD12, PSMD2, PSMD3, PSMD4, PSME3, PTBP1, PTK2, PTMA, PTMS, PTPN1, PTPN11, PTPN13, PTPN14, PTPN2, PTPN23, PTPN3, PUF60, PUS1, PYGB, RAB10, RAB11B, RAB11FIP1, RAB11FIP2, RAB11FIP5, RAB13, RAB14, RAB18, RAB1A, RAB1B, RAB21, RAB23, RAB27A, RAB29, RAB2B, RAB33B, RAB34, RAB35, RAB36, RAB3GAP1, RAB3GAP2, RAB5C, RAB6A, RAB6B, RAB7A, RAB8A, RABEP1, RABGAP1, RABGAP1L, RABGEF1, RABL3, RABL6, RACK1, RAD50, RAF1, RAI14, RALBP1, RALGAPA1, RAN, RANBP1, RANBP2, RANBP3, RANBP6, RANGAP1, RAP1GDS1, RARS1, RASAL2, RASSF2, RASSF8, RBBP4, RBBP6, RBFA, RBM25, RBM26, RBM33, RBM39, RBMX, RBMX2, RCC2, RCN1, RDH14, RDX, REEP4, REEP5, REPS1, RETREG1, RETSAT, REXO4, RFC1, RFC4, RHEB, RHOBTB3, RHOT1, RHOT2, RIC8A, RICTOR, RIMS4, RIOK1, RIPK2, RMDN3, RNASEL, RNF114, RNF213, ROCK1, ROCK2, RP9, RPAP2, RPAP3, RPGR, RPL10, RPL10A, RPL11, RPL12, RPL13, RPL13A, RPL14, RPL17, RPL18, RPL19, RPL21, RPL22, RPL23, RPL23A, RPL24, RPL27, RPL27A, RPL28, RPL29, RPL3, RPL31, RPL32, RPL34, RPL35, RPL35A, RPL36, RPL36A, RPL36AL, RPL37, RPL37A, RPL38, RPL4, RPL5, RPL6, RPL7, RPL7A, RPL8, RPLP0, RPLP2, RPN1, RPN2, RPS10, RPS11, RPS12, RPS13, RPS14, RPS15A, RPS16, RPS17, RPS18, RPS19BP1, RPS2, RPS20, RPS21, RPS23, RPS24, RPS25, RPS26, RPS27, RPS27L, RPS28, RPS29, RPS3, RPS3A, RPS4X, RPS5, RPS6, RPS6KA1, RPS6KA3, RPS7, RPS8, RPS9, RPSA2, RRBP1, RRM2, RRP1, RRP12, RRP1B, RSBN1, RSBN1L, RTCB, RTF2, RTN1, RTN3, RTN4, RUFY1, RUFY2, RUFY3, RUVBL1, RUVBL2, S100A10, S100A11, S100A7, S100A8, S100A9, SAAL1, SACK1D, SAMHD1, SAP30BP, SAR1A, SAR1B, SARS1, SART1, SBF1, SCAF1, SCAMP1, SCARF2, SCD, SCD5, SCRIB, SCYL1, SCYL2, SDAD1, SDCBP, SEC16A, SEC22B, SEC23B, SEC23IP, SEC24A, SEC24B, SEC61B, SEC62, SEC63, SEPTIN7, SEPTIN9, SERBP1, SERPINH1, SET, SETX, SF1, SF3A1, SF3B1, SF3B2, SF3B3, SF3B6, SFPQ, SFSWAP, SGO2, SGPL1, SGSM3, SGTA, SH2D4A, SH3BP4, SH3GL1, SH3GLB2, SH3KBP1, SH3PXD2B, SH3RF1, SHB, SHC1, SHISA2, SHTN1, SIRT2, SKA3, SLAIN2, SLC12A2, SLC12A4, SLC12A7, SLC16A1, SLC19A1, SLC1A5, SLC25A1, SLC25A11, SLC25A13, SLC25A19, SLC25A22, SLC25A3, SLC25A46, SLC25A5, SLC27A4, SLC2A14, SLC30A1, SLC30A5, SLC30A6, SLC30A9, SLC33A1, SLC38A1, SLC3A2, SLC4A7, SLC6A15, SLC6A8, SLFN11, SLIT2, SLK, SLMAP, SLU7, SLX4, SMAD3, SMAP1, SMAP2, SMC1A, SMC2, SMC4, SMCR8, SMG7, SMIM12, SMNDC1, SNAP23, SNAP29, SNAP47, SNCA, SND1, SNRNP200, SNRPD2, SNRPD3, SNRPE, SNW1, SNX1, SNX2, SNX29, SNX3, SNX33, SNX4, SNX5, SNX6, SNX9, SOAT1, SON, SP110, SPAG1, SPAG9, SPART, SPCS2, SPDL1, SPECC1, SPICE1, SPIRE1, SPOUT1, SPTAN1, SPTBN1, SPTLC1, SRC, SREK1IP1, SRP54, SRP68, SRP72, SRP9, SRPK2, SRPRA, SRPRB, SRRM1, SRRM2, SRSF1, SRSF4, SSH3, SSR1, SSRP1, ST13, STAM2, STAMBP, STAT1, STAT3, STAU1, STBD1, STEAP3, STEEP1, STIM1, STIP1, STK25, STK3, STK38, STMN1, STOM, STRAP, STT3B, STUB1, STX17, STX5, STX7, STXBP3, STXBP4, STXBP5, SUB1, SUGP1, SUGT1, SULF2, SURF6, SWAP70, SYAP1, SYDE1, SYNE1, SYNJ2, SYNJ2BP, SYT11, SYTL2, SYTL4, TAB1, TAB2, TACC1, TACC2, TAF1, TAF2, TAF3, TAF6, TAF7, TAF7L, TAGLN, TAGLN2, TANC1, TANC2, TANGO6, TAOK1, TAOK2, TAPT1, TARDBP, TARS1, TAX1BP1, TBC1D10A, TBC1D10B, TBC1D13, TBC1D15, TBC1D17, TBC1D20, TBC1D22B, TBC1D23, TBC1D24, TBC1D2B, TBC1D8, TBCB, TBCE, TBK1, TBL2, TBL3, TC2N, TCEA1, TCF25, TCHP, TCOF1, TCP1, TDRKH, TDRP, TECR, TEFM, TES, TEX2, TEX264, TFAM, TFCP2, TFRC, TGM3, TGS1, THOC2, TIAM1, TIMM21, TIMM44, TIMM50, TIMMDC1, TIPE1, TIPRL, TJP1, TJP2, TKT, TLN1, TMA16, TMCC1, TMCC3, TMEM109, TMEM135, TMEM87A, TMF1, TMOD3, TMPO, TMSB10, TMX1, TMX4, TNIP1, TNPO1, TNRC6A, TNRC6B, TOM1L1, TOMM20, TOMM70, TOP1, TOP2B, TOR1AIP1, TOR1AIP2, TOX4, TP53, TP53BP2, TPD52, TPD52L2, TPI1, TPM1, TPR, TRABD, TRAF2, TRAFD1, TRAP1, TRAPPC8, TRIM25, TRIM32, TRIM56, TRIO, TRIOBP, TRIP11, TRIP13, TRIR, TRO, TRRAP, TSC2, TSG101, TTC1, TTC14, TTC28, TTC3, TTC31, TTF1, TTF2, TTK, TUB, TUBA1B, TUBB, TUBB2A, TUBB6, TUBGCP2, TUFM, TWF1, TWF2, TXLNA, TXNDC5, TXNDC9, TXNL1, TYK2, TYMS, U2AF1, U2AF2, U2SURP, UACA, UBA1, UBA5, UBAP2, UBAP2L, UBE2M, UBE2O, UBE2V1, UBL4A, UBN1, UBTF, UBXN4, UFD1, UFL1, UMPS, UNC45A, UPF1, UPF2, UPF3A, UPF3B, USO1, USP14, USP15, USP30, USP47, USP5, USP7, USP9X, UTP14A, UTP20, UTP3, UTRN, VAMP3, VANGL1, VANGL2, VAPA, VAPB, VARS1, VAT1, VBP1, VCL, VCP, VCPIP1, VDAC1, VDAC2, VEZF1, VEZT, VIM, VMA12, VPS13A, VPS13C, VPS13D, VPS33B, VPS45, VPS4A, VTI1B, WARS1, WASF2, WASHC2C, WDR11, WDR41, WDR44, WDR45, WDR48, WDR5, WDR70, WDR77, WFS1, WHAMM, WIPI2, WNK1, WWOX, XIAP, XPO1, XRCC5, XRCC6, XRN1, YAP1, YARS1, YEATS4, YIF1A, YKT6, YME1L1, YTHDC2, YTHDF2, YTHDF3, YWHAB, YWHAE, YWHAG, YWHAQ, YWHAZ, ZBED5, ZBTB10, ZC3HAV1, ZCCHC17, ZFP37, ZFP64, ZKSCAN1, ZMYM1, ZNF146, ZNF207, ZNF239, ZNF281, ZNF318, ZNF512, ZNF598, ZNF622, ZNF706, ZNF787, ZNHIT3, ZYX

Column: jcb_202507084_tables1.xlsx-Fig_S1C_Rab1B_QL_vs_control-Gene_Name
Genes (1860): AAAS, AAK1, AAMDC, AARS1, AASDHPPT, AATF, ABCD1, ABCD3, ABCE1, ABCF1, ABCF2, ABCF3, ABHD12, ABLIM1, ABR, ABT1, ACACA, ACACB, ACAP2, ACBD3, ACBD5, ACSL1, ACSL3, ACSL4, ACTB, ACTN4, ACTR2, ADAMTS1, ADD1, ADD2, ADD3, AFDN, AFG3L2, AGAP1, AGAP3, AGFG1, AGK, AGPAT2, AGTPBP1, AHCY, AHCYL2, AHI1, AHNAK, AHNAK2, AHSA1, AIF1L, AIFM1, AKAP1, AKAP10, AKAP12, AKAP13, AKAP17A, AKAP9, ALDH18A1, ALDH1L1, ALDH3A2, ALG13, ANK3, ANKHD1, ANKLE2, ANKMY2, ANKRD11, ANKRD17, ANKRD26, ANKS1A, ANO10, ANXA1, ANXA2, AP2B1, AP2S1, AP3B1, AP3D1, AP3S1, APBB1, APBB2, APC, APOL2, APOO, APOOL, ARAF, ARCN1, ARF3, ARF4, ARF5, ARF6, ARFGAP1, ARFGAP2, ARFGAP3, ARFGEF2, ARFGEF3, ARFIP1, ARGLU1, ARHGAP1, ARHGAP10, ARHGAP12, ARHGAP19, ARHGAP21, ARHGAP29, ARHGAP35, ARHGAP39, ARHGDIA, ARHGEF40, ARHGEF7, ARID3B, ARL1, ARL10, ARL13B, ARL2, ARL3, ARL6IP4, ARL6IP5, ARMC10, ARMCX1, ARMCX2, ARMCX3, ARPIN, ARRB2, AS3MT, ASCC3, ASF1A, ASNS, ASPM, ATAD3A, ATAD3B, ATG2B, ATG3, ATP13A3, ATP1A1, ATP2A2, ATP2B4, ATP5F1A, ATP5F1B, ATP5F1C, ATP6AP2, ATP6V1A, ATP6V1H, ATPAF1, ATRX, ATXN10, ATXN2L, AUP1, AURKA, AURKAIP1, AVL9, AZI2, B3GALT6, BAG2, BAG3, BAG5, BAG6, BAIAP2, BAIAP2L1, BASP1, BAX, BBX, BCAP31, BCL2L11, BCL2L13, BCR, BECN1, BICD1, BICD2, BLTP3A, BLTP3B, BLZF1, BMP2K, BMS1, BNIP3, BNIP3L, BOP1, BPNT1, BPTF, BRAP, BRD9, BRIP1, BSDC1, BSG, BTAF1, BTF3, BUB1B, BUB3, C11orf98, C17orf75, C19orf53, C1orf198, C1orf35, C2CD2, C2CD2L, C2CD4C, C2CD5, C5orf15, C9orf72, CAAP1, CABIN1, CACTIN, CACYBP, CALCOCO1, CALD1, CALR, CALU, CAMSAP1, CANT1, CANX, CAPRIN1, CAPZB, CARMIL1, CASP8, CAST, CBL, CBX3, CC2D1A, CCDC124, CCDC186, CCDC25, CCDC43, CCDC47, CCDC50, CCDC59, CCDC85C, CCDC88A, CCNT1, CCPG1, CCT2, CCT3, CCT4, CCT5, CCT6A, CCT7, CCT8, CD2AP, CD44, CD99, CDC25C, CDC42, CDC6, CDCA3, CDK1, CDK11B, CDK12, CDK5, CDK5RAP3, CDKAL1, CDV3, CEND1, CENPM, CEP170, CEP250, CEP55, CEP78, CEP85, CEP89, CERS2, CFL1, CGGBP1, CHD1, CHD4, CHD6, CHD8, CHM, CHML, CHMP2B, CHMP4B, CHMP7, CHORDC1, CIAPIN1, CIP2A, CISD1, CISD2, CKAP2, CKAP4, CKAP5, CKB, CKS1B, CLASP1, CLASP2, CLCC1, CLEC16A, CLIC1, CLINT1, CLMN, CLPB, CLPTM1L, CLSPN, CLTC, CNBP, CNDP2, CNKSR2, CNN2, CNN3, CNOT1, CNOT11, CNOT12, CNP, COG1, COG2, COG3, COG4, COG6, COPA, COPB1, COPB2, COPG1, COPG2, COPZ1, CORO1B, CORO1C, CORO7, CPD, CPLANE1, CPNE3, CPSF3, CPSF6, CPSF7, CPT1A, CRIPT, CRK, CRKL, CRYBG3, CSDE1, CSE1L, CSNK1E, CSNK1G1, CSNK2A2, CSRP1, CSRP2, CSTA, CSTPP1, CT45A6, CTNNA1, CTNND1, CTPS1, CTR9, CTTN, CUL3, CUL4B, CUX1, CWC25, CWF19L2, CYB5B, CYB5R1, CYB5R3, CYFIP1, CYLD, DAB2IP, DAXX, DBN1, DBNL, DCD, DCTN1, DCTN4, DDRGK1, DDX10, DDX17, DDX18, DDX24, DDX27, DDX3X, DDX41, DDX42, DDX46, DDX47, DDX49, DDX5, DDX52, DDX54, DDX56, DDX6, DDX60, DEK, DENND4A, DENND4C, DEPDC1B, DGKE, DHCR7, DHFR, DHRS7, DHRS7B, DHX15, DHX16, DHX29, DHX34, DHX38, DHX40, DIAPH1, DIAPH2, DIAPH3, DIP2B, DIS3, DLG1, DNAJA1, DNAJA2, DNAJB1, DNAJB12, DNAJB14, DNAJB6, DNAJC1, DNAJC12, DNAJC14, DNAJC16, DNAJC21, DNAJC25, DNAJC7, DNAJC9, DNM1L, DOCK7, DPYSL2, DPYSL3, DPYSL4, DRG1, DRG2, DSG1, DSG2, DSP, DST, DSTN, DTX3L, DVL1, DVL2, DVL3, DYNC1I2, DYNC2I1, DYNC2I2, EBNA1BP2, ECPAS, EDC3, EDF1, EEF1A1, EEF1B2, EEF1D, EEF1G, EEF2, EEFSEC, EFHD2, EFNB1, EFTUD2, EGFR, EGLN1, EHBP1, EHD1, EHD4, EIF1AX, EIF2A, EIF2AK3, EIF2S1, EIF2S2, EIF2S3, EIF3A, EIF3B, EIF3CL, EIF3D, EIF3F, EIF3G, EIF3I, EIF4A1, EIF4B, EIF4ENIF1, EIF4G1, EIF4G2, EIF4G3, EIF4H, EIF5, EIF5A, EIF5B, ELOA, ELOB, ELP1, ELP4, EMC7, EMC8, EMD, EML4, EMSY, ENO1, ENSA, EPB41, EPB41L2, EPB41L3, EPB41L4B, EPB41L5, EPHA2, EPN1, EPN2, EPPK1, EPRS1, EPS15, EPS15L1, EPS8L2, ERAL1, ERBIN, ERC1, ERC2, ERCC4, ERCC6, ERCC6L, ERICH5, ESCO2, ESF1, ESYT1, ESYT2, ETF1, ETFA, ETFB, EVI5, EWSR1, EXD2, EXOC1, EXOC2, EXOC3, EXOC4, EXOC5, EXOSC10, EXOSC9, EZR, FAF2, FAM111A, FAM111B, FAM114A2, FAM13B, FAM161A, FAM177A1, FAM193A, FAM219A, FAM91A1, FANCI, FAR1, FAR2, FARP1, FARSA, FASN, FASTKD4, FBL, FBXO4, FBXO9, FEM1B, FEN1, FERMT2, FHIP2A, FHL1, FHOD1, FIS1, FKBP3, FKBP4, FKBP8, FLG2, FLII, FLNA, FLNB, FLNC, FLYWCH2, FMNL2, FMNL3, FNBP4, FNDC3A, FRG1, FRMD6, FSAF1, FTSJ3, FUNDC2, FUS, G3BP1, GABPA, GADD45GIP1, GANAB, GAPDH, GAPVD1, GARRE1, GART, GATAD2A, GBF1, GCC1, GCC2, GCFC2, GCN1, GDAP1, GDI2, GEMIN5, GGA1, GGA3, GGCT, GIGYF2, GIPC1, GMPS, GNAS, GNB1, GNL2, GNL3, GNL3L, GOLGA2, GOLGA3, GOLGA4, GOLGA5, GOLGB1, GOLPH3, GORASP2, GOSR1, GPAM, GPAT3, GPAT4, GPATCH2L, GPATCH4, GPATCH8, GPHRB, GPN1, GPRASP2, GPSM1, GPX4, GPX8, GRIPAP1, GRK2, GRK6, GSDME, GSPT1, GSTO1, GTF2F2, GTF2H1, GTF2H2, GTF3C1, GTF3C4, GTF3C5, GTPBP4, GTPBP6, GUF1, GULP1, H1-0, H1-10, H1-2, H1-3, H1-4, H1-6, H2BC11, H2BC12, HACD3, HADHA, HADHB, HAUS2, HAUS3, HAUS4, HAUS5, HAUS6, HAUS8, HBS1L, HCFC1, HDAC2, HDDC2, HDLBP, HEBP1, HELLS, HELZ, HGS, HIRA, HK1, HK2, HLA-A, HLCS, HLTF, HM13, HMGCS1, HMGN1, HMGN2, HMMR, HMOX2, HNRNPA1, HNRNPA2B1, HNRNPA3, HNRNPC, HNRNPD, HNRNPF, HNRNPH1, HNRNPK, HNRNPM, HNRNPU, HPRT1, HRNR, HSD17B12, HSD17B4, HSDL1, HSP90AA1, HSP90AB1, HSP90B1, HSPA1B, HSPA4, HSPA4L, HSPA5, HSPA6, HSPA8, HSPA9, HSPB1, HSPBP1, HSPD1, HSPE1, HSPH1, HTT, IARS2, IBTK, IDH1, IDH3B, IFIT5, IFT74, IGBP1, IGF2BP2, IGF2R, IK, ILF3, IMMT, IMPDH2, INPP5B, INPP5F, INPP5K, INPPL1, IPO5, IPO7, IQCB1, IRAK1, IRS2, IST1, ISYNA1, ITGB1, ITPR2, ITSN2, JAK1, JMJD1C, JPH1, JPT1, JPT2, JUP, KARS1, KDM3B, KEAP1, KHDRBS1, KHSRP, KIAA1191, KIDINS220, KIF13B, KIF16B, KIF18A, KIF1C, KIF2A, KIF3A, KIF4A, KIF5B, KIF7, KLC1, KLC2, KNOP1, KNTC1, KPNA2, KPNA3, KPNB1, KRIT1, KRT14, KRT16, KRT17, KRT18, KRT19, KRT4, KRT5, KRT77, KRT78, KRT8, KRT80, KTN1, LANCL2, LARP1, LARP4, LARS1, LAS1L, LASP1, LATS1, LBR, LDHA, LDHB, LEMD3, LETM1, LIMCH1, LIMD1, LIMS1, LIN54, LLGL1, LMAN1, LMNA, LMNB1, LNPEP, LNPK, LONP2, LPCAT1, LRBA, LRPAP1, LRPPRC, LRRC40, LRRC47, LRRC57, LRRC59, LRRFIP1, LSG1, LSR, LTN1, LTV1, LUC7L2, LUC7L3, LUZP1, LYAR, LYPLA2, LZIC, LZTFL1, MACF1, MACO1, MAD2L1, MAGED1, MAGED2, MAN1B1, MAOA, MAOB, MAP1B, MAP3K11, MAP3K21, MAP4, MAP4K3, MAP4K4, MAP4K5, MAP7D3, MAPRE1, MARCHF5, MARCKS, MARCKSL1, MARK2, MAST2, MAT2A, MAVS, MAZ, MB21D2, MBOAT7, MCAM, MCCC1, MCCC2, MCL1, MCM3, MCM4, MCM5, MCTP2, MDH2, MDN1, MEAK7, MED1, MED19, MED23, MED26, MED4, MFF, MFN1, MFN2, MICAL3, MICALL1, MICU1, MICU2, MIEF1, MIEF2, MIGA1, MLX, MOB1B, MOB3A, MOGS, MON2, MPG, MPP1, MPRIP, MPZL1, MRE11, MRPL20, MRPL34, MRPS12, MRTFA, MRTFB, MSH6, MSN, MSTO1, MTARC1, MTARC2, MTCL2, MTDH, MTFR1, MTFR1L, MTFR2, MTHFD2, MTMR1, MTMR6, MTNAP1, MTPAP, MTR, MTX2, MTX3, MUL1, MXRA7, MYBBP1A, MYBL2, MYH10, MYH9, MYL12B, MYL6, MYO10, MYO1E, MYO5A, MYO6, MYO9A, MYO9B, N4BP1, N4BP2, NAA50, NACA, NACC1, NANP, NAP1L1, NAP1L4, NASP, NAT10, NBN, NBR1, NCAPD2, NCAPG, NCAPH, NCK1, NCK2, NCOA7, NCOR1, NDC1, NDE1, NDRG1, NDUFA8, NDUFAF2, NECTIN2, NEK1, NEK4, NELFA, NELFCD, NELFE, NF1, NF2, NFKBIE, NFRKB, NFXL1, NHERF2, NHP2, NIBAN2, NIFK, NKAP, NKAPD1, NKIRAS2, NKTR, NME1, NME2, NMT1, NOA1, NOB1, NOC3L, NOL10, NOL7, NOLC1, NOM1, NONO, NOP16, NOP53, NOP56, NOP58, NOP9, NOPCHAP1, NOSIP, NOTCH2, NPEPPS, NPHP4, NPLOC4, NPM1, NR3C1, NRBF2, NRDE2, NSA2, NSDHL, NSFL1C, NSUN2, NT5C3A, NTPCR, NUAK1, NUCB2, NUCKS1, NUCLEOLIN, NUDC, NUDT5, NUFIP1, NUFIP2, NUMA1, NUMB, NUMBL, NUP107, NUP133, NUP153, NUP155, NUP214, NUP88, NUP98, OAT, OCIAD1, OCIAD2, OCLN, OCRL, ODF2, OGT, OPTN, ORC5, OSBPL11, OSBPL2, OSBPL3, OSBPL6, OSBPL7, OSBPL8, OSBPL9, OXA1L, OXR1, P4HB, PA2G4, PABPC1, PABPC4, PACSIN3, PAF1, PAICS, PAIP1, PAK2, PAK4, PALD1, PALLD, PAM16, PAPOLA, PARD3, PARD3B, PARP1, PBXIP1, PC, PCBP1, PCBP2, PCCA, PCCB, PCDH7, PCDH9, PCM1, PCMT1, PCNA, PCNP, PCYT1B, PDAP1, PDCD4, PDCD5, PDCD6IP, PDCL, PDCL3, PDIA3, PDIA4, PDIA6, PDK3, PDLIM1, PDLIM3, PDLIM4, PDLIM5, PDLIM7, PDRG1, PDS5A, PDXDC1, PDZD8, PEA15, PEBP1, PELO, PES1, PEX1, PEX11B, PEX13, PEX14, PEX16, PEX19, PEX3, PEX5, PFDN2, PFKM, PFKP, PFN1, PGAM1, PGAM5, PGBD3, PGK1, PGRMC2, PGS1, PHACTR4, PHB1, PHB2, PHF2, PHF6, PHF8, PHGDH, PHLDB1, PHLDB2, PHLDB3, PHTF1, PI4KA, PI4KB, PICALM, PIH1D1, PIK3C2A, PIK3C3, PIK3R4, PIP4K2B, PIP4K2C, PIP5K1A, PKM, PKMYT1, PKN2, PLCB1, PLCD3, PLEC, PLEKHA1, PLEKHA5, PLEKHF2, PLIN3, PLS3, PNO1, PNPLA6, POLA1, POLD3, POLR1E, POLR1F, POLR1G, POLR2A, POLR2B, POLR2H, POLR2M, POR, PPA1, PPFIA1, PPFIBP1, PPIB, PPIG, PPIP5K2, PPM1G, PPME1, PPP1CB, PPP1R12C, PPP1R2, PPP1R37, PPP2R1A, PPP2R2A, PPP2R5D, PPP6R3, PRC1, PRDM10, PRDX2, PRDX3, PRDX4, PRDX5, PRDX6, PREB, PRIM2, PRKAA1, PRKAB1, PRKAR2A, PRKCD, PRKCSH, PRKDC, PRMT1, PRMT7, PRP4K, PRPF38B, PRPF40A, PRR11, PRRC2A, PRRC2B, PRRC2C, PRSS3, PRUNE1, PRXL2A, PSMA5, PSMC2, PSMC3, PSMC5, PSMD1, PSMD12, PSMD2, PSMD3, PSMD4, PSME3, PTBP1, PTK2, PTMA, PTMS, PTPMT1, PTPN1, PTPN11, PTPN13, PTPN14, PTPN2, PTPN23, PTPN3, PUF60, PUS1, PYGB, R3HDM2, RAB10, RAB11B, RAB11FIP1, RAB11FIP2, RAB11FIP5, RAB13, RAB14, RAB18, RAB1A, RAB1B, RAB21, RAB23, RAB27A, RAB29, RAB2B, RAB33B, RAB34, RAB35, RAB36, RAB3GAP1, RAB3GAP2, RAB5C, RAB6A, RAB6B, RAB7A, RAB8A, RABEP1, RABGAP1, RABGAP1L, RABGEF1, RABL3, RABL6, RACK1, RAD50, RADX, RAF1, RAI14, RALBP1, RALGAPA1, RALGAPA2, RAN, RANBP1, RANBP2, RANBP3, RANBP6, RANGAP1, RAP1GDS1, RARS1, RASAL2, RASSF2, RASSF8, RBBP4, RBBP6, RBFA, RBM10, RBM25, RBM26, RBM33, RBM39, RBMX, RBMX2, RBSN, RCC2, RCN1, RDH14, RDX, REEP4, REEP5, RELCH, REPS1, RETREG1, RETSAT, REXO4, RFC1, RFC4, RHEB, RHOBTB3, RHOT1, RHOT2, RIC8A, RICTOR, RIMS4, RIOK1, RIPK2, RMDN3, RNASEL, RNF114, RNF213, RNF214, ROCK1, ROCK2, RP9, RPAP2, RPAP3, RPGR, RPL10, RPL10A, RPL11, RPL13, RPL13A, RPL14, RPL17, RPL18, RPL19, RPL21, RPL22, RPL23, RPL23A, RPL24, RPL27, RPL27A, RPL28, RPL29, RPL3, RPL31, RPL32, RPL34, RPL35, RPL35A, RPL36, RPL36A, RPL36AL, RPL37, RPL37A, RPL38, RPL4, RPL5, RPL6, RPL7, RPL7A, RPL8, RPLP0, RPLP2, RPN1, RPN2, RPS10, RPS11, RPS12, RPS13, RPS14, RPS15, RPS15A, RPS16, RPS17, RPS18, RPS19BP1, RPS2, RPS20, RPS21, RPS23, RPS24, RPS25, RPS26, RPS27, RPS27L, RPS28, RPS29, RPS3, RPS3A, RPS4X, RPS5, RPS6, RPS6KA1, RPS6KA3, RPS7, RPS8, RPS9, RPSA2, RRBP1, RRM2, RRP1, RRP12, RRP1B, RSBN1, RSBN1L, RTCB, RTF2, RTN1, RTN3, RTN4, RUFY1, RUFY2, RUFY3, RUVBL1, RUVBL2, S100A10, S100A11, S100A7, S100A8, S100A9, SAAL1, SACK1D, SAMHD1, SAP30BP, SAR1A, SAR1B, SARS1, SART1, SBF1, SCAF1, SCAMP1, SCARF2, SCD, SCD5, SCRIB, SCYL1, SCYL2, SDAD1, SDCBP, SEC16A, SEC22B, SEC23B, SEC23IP, SEC24A, SEC24B, SEC61B, SEC62, SEC63, SELENOS, SEPTIN2, SEPTIN7, SEPTIN9, SERBP1, SERPINH1, SET, SETX, SF1, SF3A1, SF3B1, SF3B2, SF3B3, SF3B6, SFPQ, SFSWAP, SGO2, SGPL1, SGSM3, SGTA, SH2D4A, SH3BP4, SH3GL1, SH3GLB2, SH3KBP1, SH3PXD2B, SH3RF1, SHB, SHC1, SHISA2, SHTN1, SIRT2, SKA3, SLAIN2, SLC12A2, SLC12A4, SLC12A7, SLC16A1, SLC19A1, SLC1A5, SLC25A1, SLC25A11, SLC25A13, SLC25A19, SLC25A22, SLC25A3, SLC25A46, SLC25A5, SLC27A4, SLC2A14, SLC30A1, SLC30A5, SLC30A6, SLC30A9, SLC33A1, SLC38A1, SLC3A2, SLC4A7, SLC6A15, SLC6A8, SLFN11, SLIT2, SLK, SLMAP, SLU7, SLX4, SMAD3, SMAP1, SMAP2, SMARCE1, SMC1A, SMC2, SMC4, SMCR8, SMG7, SMIM12, SMNDC1, SNAP23, SNAP29, SNAP47, SNCA, SND1, SNRNP200, SNRPD2, SNRPD3, SNRPE, SNW1, SNX1, SNX17, SNX2, SNX29, SNX3, SNX33, SNX4, SNX5, SNX6, SNX9, SOAT1, SON, SP110, SPAG1, SPAG9, SPART, SPCS1, SPCS2, SPDL1, SPECC1, SPICE1, SPIRE1, SPOUT1, SPTAN1, SPTBN1, SPTLC1, SQSTM1, SRC, SREK1IP1, SRP54, SRP68, SRP72, SRP9, SRPK2, SRPRA, SRPRB, SRRM1, SRRM2, SRSF1, SRSF4, SSH3, SSR1, SSRP1, ST13, STAM2, STAMBP, STAT1, STAT3, STAU1, STBD1, STEAP3, STEEP1, STIM1, STIP1, STK3, STK38, STMN1, STOM, STRAP, STT3B, STUB1, STX17, STX5, STX7, STXBP3, STXBP4, STXBP5, SUB1, SUGP1, SUGT1, SULF2, SURF6, SWAP70, SYAP1, SYDE1, SYNJ2, SYNJ2BP, SYT11, SYTL2, SYTL4, TAB1, TAB2, TACC1, TACC2, TAF1, TAF2, TAF3, TAF6, TAF7, TAF7L, TAGLN, TAGLN2, TANC1, TANC2, TANGO6, TAOK1, TAOK2, TAPT1, TARDBP, TARS1, TAX1BP1, TBC1D10A, TBC1D10B, TBC1D13, TBC1D15, TBC1D17, TBC1D20, TBC1D22A, TBC1D22B, TBC1D23, TBC1D24, TBC1D2B, TBC1D5, TBC1D8, TBC1D9, TBCB, TBCE, TBCEL, TBK1, TBL2, TBL3, TC2N, TCEA1, TCF25, TCHP, TCOF1, TCP1, TDRKH, TDRP, TECR, TEFM, TENM3, TES, TEX2, TEX264, TFAM, TFCP2, TFIP11, TFRC, TGM3, TGS1, THOC2, TIAM1, TIMM21, TIMM44, TIMM50, TIMMDC1, TIPE1, TIPRL, TJAP1, TJP1, TJP2, TK1, TKT, TLN1, TMA16, TMCC1, TMCC3, TMEM109, TMEM135, TMEM87A, TMF1, TMOD3, TMPO, TMSB10, TMX1, TMX4, TNIP1, TNPO1, TNRC6A, TNRC6B, TOM1L1, TOMM20, TOMM70, TOP1, TOP2B, TOR1AIP1, TOR1AIP2, TOX4, TP53, TP53BP2, TP53I11, TPD52, TPD52L2, TPI1, TPM1, TPM3, TPR, TRABD, TRAF2, TRAFD1, TRAP1, TRAPPC8, TRAPPC9, TRIM25, TRIM32, TRIM56, TRIM9, TRIO, TRIOBP, TRIP11, TRIP13, TRIP6, TRIR, TRO, TRRAP, TSC2, TSG101, TTC1, TTC14, TTC28, TTC3, TTC31, TTF1, TTF2, TTK, TUB, TUBA1B, TUBB, TUBB2A, TUBB6, TUBGCP2, TUFM, TWF1, TWF2, TXLNA, TXNDC5, TXNDC9, TXNL1, TYK2, TYMS, U2AF1, U2SURP, UACA, UBA1, UBA5, UBAP2, UBAP2L, UBE2M, UBE2O, UBE2V1, UBE3A, UBL4A, UBN1, UBTF, UBXN4, UBXN6, UFD1, UFL1, UMPS, UNC45A, UPF1, UPF2, UPF3A, UPF3B, URI1, USO1, USP14, USP15, USP30, USP47, USP5, USP7, USP9X, UTP14A, UTP20, UTP3, UTRN, VAMP3, VAMP7, VANGL1, VANGL2, VAPA, VAPB, VARS1, VAT1, VBP1, VCL, VCP, VCPIP1, VDAC1, VDAC2, VEZF1, VEZT, VIM, VIPAS39, VMA12, VPS13A, VPS13B, VPS13C, VPS13D, VPS33B, VPS45, VPS4A, VPS50, VPS51, VTI1B, WARS1, WASF2, WASHC2C, WDFY3, WDR11, WDR41, WDR44, WDR45, WDR48, WDR70, WDR77, WFS1, WHAMM, WIPI2, WNK1, WWOX, XIAP, XPO1, XRCC5, XRCC6, XRN1, YAP1, YARS1, YEATS4, YIF1A, YKT6, YME1L1, YTHDC2, YTHDF2, YTHDF3, YWHAB, YWHAE, YWHAG, YWHAQ, YWHAZ, ZBED5, ZBTB10, ZC3H11A, ZC3H7A, ZC3HAV1, ZCCHC17, ZDHHC5, ZFP37, ZFP64, ZKSCAN1, ZMYM1, ZNF146, ZNF207, ZNF239, ZNF281, ZNF318, ZNF346, ZNF512, ZNF598, ZNF622, ZNF706, ZNF787, ZNHIT3, ZYX
